Paper: PMC5397742
Source: Rummagene, which extracts columns of genes from supplementary tables. Genes are given as human symbols even where the study used another organism, and not in the table's order.

Column: 12879_2017_2390_MOESM1_ESM.xls-fcgr2a3a_and_3b-Hap1; 12879_2017_2390_MOESM1_ESM.xls-fcgr2a3a_and_3b-Hap2
Genes (5): GLS, GLYAT, GUCY2C, QPCT, SERPINA1
